Paper: PMC3851320
Source: Rummagene, which extracts columns of genes from supplementary tables. Genes are given as human symbols even where the study used another organism, and not in the table's order.

Column: 1471-2105-14-S14-S8-S1.docx-2-KSHV; 1471-2105-14-S14-S8-S1.docx-4-KSHV_3
Caption: (ORFs) can be found in the supplement of [24]. Similar to Berg and Lässig [**1**]  Additional file 1Supplementary file contains the legends and description of 5 supplementary figures and 5 supplementary tables  Click here for file
Genes (7): KRT7, KRT3, KRT5, KRT15, KRT1, KRT10, KRT9
